Paper: PMC11393232
Gene lists read by software from the paper's tables and supplementary files (Rummagene). Names were converted to human gene symbols, whatever the organism studied; row order is not kept.

Column: 18_2024_5429_MOESM2_ESM.xlsx-CD103_Treg_proteomics_Candidate-Genes
Genes (287): RAB9A, PKP2, PTGR1, NOL12, NHS, THBS1, CTNNB1, CTSH, MRPS21, TMEM120A, SIRAL2, FILIP1, SBNO2, CHST3, OSCP1, ZSCAN29, PHLDB2, TMEM208, UCHL1, AK5, CD83, PRC1, ANK1, SUSD6, NLRP3, TPX2, ARHGAP26, MRPL36, DES, EFHD1, FAM43A, TRIM13, CSRP2, STAT4, EBI3, MAD2L1BP, SNX11, OPLAH, CEP89, IL1RN, PDK2, MGAT4A, INTS15, KIAA0753, CCNDBP1, MMP2, TNFRSF1A, CA9, ANXA3, MACROH2A2, CCL20, RIPK2, NAIF1, BCAR3, HAS1, TMIGD2, FNDC3B, CASQ2, ACTG1, ITGAE, ZNF404, GCA, DAPP1, TOMM5, SAMD9L, BTRC, MX2, GFOD1, PHLDB3, SYTL2, SH3PXD2A, SNX33, TMEM87B, STARD3, HAVCR2, LGALS3, FAHD2B, H2AC20, SERPINA1, NHLRC3, SLC66A3, RGS1, KMT5B, PLEK2, DCD, UQCR10, SLC67A2, ITM2B, CAMK1D, ARHGAP25, IFT88, AKT1S1, SDHAF2, ZNF518A, RBMS2, SLC39A11, H1-2, LMNA, SORBS3, TNFSF11, PPTC7, TGIF1, RNF5, MAP1A, BTLA, SLC25A36, NABP2, KIF13A, CCR7, NCF4, NBL1, LSR, STXBP1, ARHGEF3, PRDM1, SESN2, ATP5IF1, ARG1, SAMD9, ST3GAL6, SFXN5, NEBL, CAPG, HACD2, FURIN, FLG2, STAP1, TFDP3, FCRL4, MTSS1, SRD5A3, DCAF4, ZNF200, PRSS1, CCDC71, AURKA, CAB39L, ZNF414, DNAH9, XIRP1, GZMB, GSN, CENPX, CCL22, HVCN1, CFAP20, PPFIBP2, PPP1R14A, SACK1F, SLC9B2, AP1S3, CD37, CLIC3, SH3BP5L, CDIN1, PLA2G6, MAPK12, GSTM5, TNIP3, KRCC1, CCNB1, IL1A, AGA, CD8A, APCS, TAMALIN, EAF2, S100A9, IFIT2, CRIP1, ITGB7, CLVS2, AKR1C2, CPTP, RHOC, RPL29, TAF12, MELTF, LRP8, CFLAR, IL18R1, VASH1, ST3GAL1, TRIM22, GIN1, HSD11B1, IFIT3, VANGL1, PREX1, KLHL15, PTPN14, SNCA, SMOC1, OR5H1, LTBP3, HFE, NFKBIA, COQ10A, IDNK, TMOD2, LIN37, SLA2, KCTD17, NRAP, RASSF7, CAPN2, ZBTB48, DMTN, FANCE, C6orf136, NCBP2AS2, SPOP, LAIR2, GRB7, CA2, HMGN2, AMACR, CLN6, ELAPOR1, COX7C, CASP14, HMGCR, LGMN, PTPMT1, CD274, ATP6V0A1, WWP1, TEPSIN, ITGB3BP, HPGDS, FNBP1L, CYB5R2, SLC41A1, NECAP1, URM1, UCP1, DNAJC14, TIAM1, ELAC1, IFITM2, TOMM20, CD48, CPM, DTWD1, IGFBP4, AFAP1, CACHD1, VTN, CLDN11, JAK3, FGGY, CD101, SSTR2, GNAO1, UBA52, MT-CO3, LIAT1, PIMREG, KLHL2, ITPKA, HASPIN, IQGAP2, CCT6B, STC2, PDLIM1, RNF32, STMND1, ZNF417, KDELR1, S100B, S100P, FBN1, MZB1, MFHAS1, NCF2, CALML5, MIGA1, TST, RCBTB1, PCLAF, PRAG1, C15orf40, SRRD, FGD5, CD200, EVI5, RASAL1
